Paper: PMC2889653
Source: Rummagene, which extracts columns of genes from supplementary tables. Genes are given as human symbols even where the study used another organism, and not in the table's order.

Column: JGID-02-135.nxml--Cytokine
Caption: Central cytokines in healing and progression of leishmanial disease are summarized in **Table 2**  Expanding the Th1/ Th2 paradigm: A brief summary of central cytokines in healing and progression of Leishmania infectionIL-4IL-10IL-12IL-17IL-22IL-27IFNγTNFαTGFβ
Genes (5): IL10, IL17A, IL22, IL27, IL4
